Paper: PMC8359101
Source: Rummagene, which extracts columns of genes from supplementary tables. Genes are given as human symbols even where the study used another organism, and not in the table's order.

Column: 12943_2021_1390_MOESM9_ESM.docx-0-Gene_Symbol
Caption: a tagged RNA affinity purification (TRAP) assay to identify its interacting proteins (Fig. 6a). CircDIDO1-MS**2**  Additional file 9: Table S2. The proteins enriched in circDIDO1-MS2 group
Genes (27): PPIA, KRT5, NUDT21, AP3M1, DDX42, CFL1, KRT6B, SNRPG, AP3S2, PCNA, SNRPE, NIPSNAP2, LANCL1, CYCS, PDCD6, UQCRC2, METTL26, PRDX2, NIPSNAP1, KRT9, S100A11, AP3S1, NME1, PQBP1, TFIP11, KRT1, S100A9

Column: 12943_2021_1390_MOESM11_ESM.docx-0-gene
Caption: performed cluster and pathway analyses for gene expression profiles (Fig. 6e,f). We found that 13**4**  Additional file 11: Table S4. The genes dysregulated in circDIDO1 overexpression cells (mRNA-seq)
Genes (182): IL6R, TP53I11, PPP2R5B, GLRB, RAPSN, IFI44L, LIN7B, MYO6, ANXA8, SANBR, SLC25A21, RCN3, TTLL7, PDGFD, BBS12, FER, POMK, RAD51B, RASGEF1A, TLR6, ITPR2, CNIH3, STAC2, CXCL10, ITGA2B, UGGT2, FSCN3, PLA2G4C, SIK1, LYPLAL1, SATB1, ACSL5, PI3, ZSCAN5A, PRELID3A, PPARA, NPAS1, SPIN2B, EGF, KLHL41, GCNT1, PRUNE2, DNAI4, BEND6, SLC16A2, GDAP1, KCNIP3, APH1B, NR4A3, PDE5A, CDK17, NEDD9, FBXO27, RPRM, RNF182, THAP6, POLI, RALGPS2, TTC39B, RRAD, MARK1, CREBRF, KRT14, PCSK4, FAM86B2, FSIP1, HERC6, GDPD1, HBB, ARL6, TRANK1, SPATA17, NR4A1, PLCB2, THRB, LHX1, F8A2, ARHGAP33, CERT1, HNRNPLL, ZNF708, HP, ARMH1, LPAR2, PKDCC, SLC16A7, TRMT10A, PTCH1, GRIK2, NAA30, USP18, EFEMP2, GSTT2B, PRR16, NEFM, NBPF8, GMFG, THAP8, RSPH3, INPP5F, DIDO1, MAMDC2, FANCB, H2AC15, C1orf21, ZNF613, BCO2, PCGF5, OGDHL, SOCS2, F8A3, RTN2, CCDC62, LRATD2, FCGRT, CASD1, TM9SF3, OAS1, ABCA8, SLC30A4, NALCN, HDAC11, NR4A2, RINL, DNMT3A, FPGT-TNNI3K, F8A1, SLIT2, TCAF1, GK5, UBE2W, ACAP2, HOXB6, C14orf132, IL17RD, POLR2J3, CHN2, PRSS36, FGF18, CCDC30, MSRB3, RUNX3, AGAP4, TNRC6B, IL7R, TRDMT1, HPSE, GNAQ, SPRY1, TTC12, ANKRD36C, FHIP2A, TMEM130, RWDD4, SMOX, MUC13, ZNF432, ZNF66, KRT19, MDGA1, SLC10A7, SLC35A3, KIFAP3, ETFRF1, TLCD4, DUSP8, DMTN, MFSD2A, FAM53A, SERPINF1, IFT88, ADAMTS6, CHRDL2, MYSM1, NBPF3, PPEF1, GTF2IRD2B, B4GALNT4, ZNF525, APOE, ACER3, CFAP20DC

Column: 12943_2021_1390_MOESM11_ESM.docx-0-gene_id
Genes (174): GRIK2, IL17RD, ETFRF1, UGGT2, TCAF1, ARMH1, ITGA2B, STAC2, PKDCC, AGAP4, SLC25A21, TLR6, ZNF66, ARHGAP33, DIDO1, ARL6, RPRM, RALGPS2, TM9SF3, GCNT1, ADAMTS6, THAP6, FBXO27, OAS1, NBPF3, SATB1, HERC6, RSPH3, GTF2IRD2B, GSTT2B, FANCB, DNAI4, CFAP20DC, IFI44L, CERT1, PCSK4, FER, THRB, TRANK1, FGF18, ABCA8, GDAP1, ZNF432, KLHL41, NEFM, RINL, KCNIP3, ZNF613, PTCH1, DMTN, C1orf21, MYO6, PRELID3A, CASD1, CCDC62, SLIT2, FSCN3, RTN2, GMFG, FHIP2A, CNIH3, KIFAP3, SLC16A2, FSIP1, BBS12, MARK1, B4GALNT4, MSRB3, POMK, HNRNPLL, CCDC30, DUSP8, NPAS1, INPP5F, NEDD9, KRT19, IL7R, PI3, APOE, PRSS36, HPSE, FPGT-TNNI3K, THAP8, ACSL5, MFSD2A, HBB, RUNX3, LYPLAL1, SPIN2B, SOCS2, ACER3, PPARA, SLC35A3, HOXB6, SMOX, NR4A1, NBPF20, RAD51B, SERPINF1, CREBRF, MYSM1, SLC16A7, RAPSN, ZNF525, PCGF5, PRUNE2, TP53I11, EGF, SLC10A7, ANKRD36C, FCGRT, NAA30, LRATD2, PPEF1, PRR16, TTC12, SPATA17, IL6R, MDGA1, GNAQ, TTLL7, RASGEF1A, SLC30A4, PLCB2, ITPR2, C14orf132, EFEMP2, GK5, LPAR2, ACAP2, UBE2W, BEND6, HP, PLA2G4C, BCO2, IFT88, CHRDL2, TRDMT1, SANBR, SPRY1, MUC13, RNF182, DNMT3A, OGDHL, APH1B, USP18, FAM86B2, CXCL10, TRMT10A, TNRC6B, PDE5A, ZNF708, GLRB, RCN3, NR4A2, RRAD, PPP2R5B, SIK1, CDK17, NR4A3, POLI, TLCD4, MAMDC2, GDPD1, HDAC11, LIN7B, FAM53A, KRT14, TTC39B, RWDD4, ZSCAN5A, NALCN, PDGFD, TMEM130
